Paper: PMC11082244
Gene lists read by software from the paper's tables and supplementary files (Rummagene). Names were converted to human gene symbols, whatever the organism studied; row order is not kept.

Column: 41467_2024_47953_MOESM7_ESM.xlsx-Supp_Data_S4-Unnamed_12
Genes (2205): AAGAB, AARS2, ABCA3, ABCE1, ABCF1, ABCF2, ABHD13, ABHD17A, ABHD3, ABHD4, ABITRAM, ABL1, ABR, ABRAXAS2, ACAP3, ACBD6, ACLY, ACOT2, ACP2, ACP6, ACTB, ACTG1, ACTR1A, ACTR1B, ACTR5, ACTR8, ACY1, ADAMTS1, ADAR, ADAT3, ADCK2, ADCY3, ADCY6, ADD1, ADGRE5, ADGRL1, ADIPOR1, ADNP2, ADO, ADORA2B, ADPGK, ADPRM, ADPRS, ADRA2C, ADRM1, AGAP3, AGK, AGPAT3, AHCYL1, AIDA, AJUBA, AK1, AK2, AKAP1, AKIRIN1, AKT1S1, AKT2, ALCAM, ALDH1B1, ALDH4A1, ALDH5A1, ALDH9A1, ALG2, ALG3, ALKBH1, ALKBH4, ALX1, AMACR, AMBRA1, AMD1, AMZ2, ANAPC11, ANAPC15, ANAPC2, ANAPC7, ANGEL1, ANKFY1, ANKH, ANKLE2, ANKRD10, ANKRD11, ANKRD13A, ANKRD27, ANKRD30BL, ANKRD49, ANKRD9, ANKS6, ANXA6, AP1B1, AP3D1, AP5B1, APBA3, APEX1, APEX2, API5, APIP, APP, ARAF, ARC, AREL1, ARF6, ARFGAP1, ARFIP2, ARGLU1, ARHGAP17, ARHGDIA, ARHGEF1, ARHGEF12, ARHGEF2, ARHGEF25, ARHGEF39, ARID1A, ARID3A, ARID3B, ARID5A, ARL3, ARL5A, ARL8A, ARMC7, ARPC1B, ART5, ASB13, ASB6, ASB8, ASCC2, ASF1A, ASH2L, ASNSD1, ASPHD2, ASPNAT, ASPSCR1, ASRGL1, ASS1, ASXL1, ATAD3A, ATAD3B, ATF1, ATF3, ATF5, ATIC, ATMIN, ATN1, ATP13A1, ATP8B2, ATRAID, ATXN7L3B, AUNIP, AUTS2, AXIN1, B3GALT6, B3GNT2, B4GALT1, B4GALT5, B4GALT7, BACE1, BAG3, BAG4, BAG6, BAIAP2L1, BAK1, BAMBI, BAX, BAZ2A, BBC3, BCAM, BCAR1, BCAS3, BCDIN3D, BCKDK, BCL2L1, BCL2L13, BCL7A, BCL7B, BCOR, BCORL1, BCR, BDH1, BET1, BET1L, BEX3, BLCAP, BLOC1S2, BLOC1S3, BLOC1S4, BLTP2, BMI1, BMP2, BMP7, BNIP3, BOD1, BOLA2-SMG1P6, BORCS6, BORCS7, BORCS8, BPGM, BPNT2, BRAT1, BRD2, BRD3, BRD4, BRD8, BRF2, BRMS1, BSCL2, BSG, BTBD1, BTBD2, BTBD3, BTBD6, BTG1, BTN2A1, BUB1, BUD13, C11orf24, C11orf68, C12orf43, C14orf119, C15orf40, C19orf12, C19orf47, C1GALT1C1, C1orf159, C1orf198, C21orf91, C22orf39, C2orf68, C3orf38, C3orf52, C5orf24, C6orf120, C6orf47, C6orf62, C8orf76, C8orf82, C9orf78, CAAP1, CABLES2, CACTIN, CACYBP, CALCOCO1, CALM2, CALU, CAMK2N1, CAMLG, CAND1, CAND2, CANT1, CANX, CAPN2, CAPNS1, CARS1, CASC3, CASKIN2, CASP6, CBX1, CBX2, CBX4, CBX8, CC2D1A, CCAR2, CCDC107, CCDC126, CCDC127, CCDC137, CCDC71, CCDC71L, CCDC8, CCDC85B, CCDC85C, CCND2, CCNG2, CCNL2, CCNQ, CCNY, CCT3, CD276, CD2BP2, CD70, CD83, CD99L2, CDC23, CDC37, CDC42BPB, CDC42EP1, CDC42EP2, CDC42EP4, CDC45, CDC6, CDC7, CDCA4, CDCA5, CDCA8, CDIP1, CDK10, CDK11B, CDK18, CDK4, CDK9, CDKN2C, CDR2L, CDS2, CDV3, CDX2, CEBPD, CEBPG, CEBPZ, CENPB, CENPF, CENPO, CENPU, CEP170B, CEP57, CEPT1, CERCAM, CERS5, CES2, CFAP97, CFDP1, CGGBP1, CGRRF1, CHAC1, CHAF1A, CHAF1B, CHAMP1, CHCHD3, CHD1L, CHD8, CHDH, CHEK2, CHLSN, CHMP1A, CHMP3, CHMP6, CHPF, CHPF2, CHRNA5, CHST10, CHST12, CHST14, CHST2, CHST7, CHTF18, CHTF8, CHTOP, CIAO3, CISD3, CITED2, CITED4, CKAP4, CKAP5, CLCN7, CLIC1, CLP1, CLPTM1L, CLSTN1, CLSTN3, CLTC, CLUH, CMPK1, CNBD2, CNDP2, CNNM3, CNOT1, CNOT11, CNOT12, CNPPD1, CNPY1, CNPY3, COA7, COG1, COG2, COG7, COG8, COL6A1, COMMD2, COPS2, COQ9, COX10, COX11, COX4I1, COX7A2L, CPE, CPSF6, CPSF7, CPT2, CPTP, CRCP, CREB3L2, CREBBP, CREBZF, CRKL, CRTC2, CRTC3, CSE1L, CSNK1D, CSNK1E, CSNK1G2, CSNK2A1, CSRNP1, CSRNP2, CSTF1, CSTF2T, CTBP1, CTBP2, CTCF, CTDSP1, CTSF, CTU1, CTXN1, CUEDC1, CUL4A, CWF19L1, CXCR4, CXXC5, CYB5D2, CYB5R1, CYB5R3, CYBC1, CYFIP1, CYP2R1, CYREN, CZIB, DAG1, DAGLB, DAPK1, DARS1, DAZAP1, DBNDD1, DBR1, DCAF12, DCAF5, DCAF8, DCLRE1B, DCP1A, DCTN1, DCTN5, DDB2, DDX1, DDX11, DDX19A, DDX19B, DDX20, DDX21, DDX23, DDX27, DDX28, DDX31, DEAF1, DEDD, DEDD2, DEGS1, DERL3, DERPC, DESI1, DEXI, DGAT1, DGCR2, DGKZ, DHCR24, DHFR, DHRS1, DHRS13, DHX16, DHX30, DHX32, DHX8, DIABLO, DIPK1B, DLAT, DLX1, DLX2, DMWD, DNAAF2, DNAAF5, DNAJB1, DNAJB12, DNAJB2, DNAJB9, DNAJC10, DNAJC4, DNMT1, DNPH1, DOLK, DOLPP1, DOT1L, DPH1, DPH2, DPH5, DPM2, DPP3, DPYSL4, DSG2, DSTN, DTL, DTYMK, DUSP1, DUSP14, DUSP16, DUSP3, DUSP7, DUSP9, DUT, DYNLL2, DYRK2, EAPP, EARS2, EBF4, EBNA1BP2, ECE1, ECHDC1, EDC3, EEF1A1, EEF1D, EEF1G, EEF2, EEF2KMT, EEFSEC, EFNA1, EFNA3, EFNA4, EFNB3, EFTUD2, EGFL7, EGLN2, EHD1, EHD4, EHMT1, EID1, EID2, EIF1B, EIF2A, EIF2B2, EIF2S3, EIF3C, EIF3CL, EIF3M, EIF4EBP1, EIF4G1, EIF4H, ELF4, ELMO2, ELOA, ELOVL1, ELOVL4, EMC1, EMC8, EME1, EMILIN2, EMILIN3, EN1, EN2, ENHO, ENTPD6, ENTREP3, EPDR1, EPHB2, EPOP, ERCC2, ERF, ERFE, ERG28, ERI3, ERLIN1, ERLIN2, ERP29, ERRFI1, ESRRA, ESS2, ETF1, EXD3, EXOC2, EXOC3, EXOC4, EXOC7, EXOSC6, EXT1, EXT2, EXTL3, F12, F2RL1, F8A1, F8A2, F8A3, FAAP100, FADD, FAF2, FAHD1, FAM110A, FAM133B, FAM171A1, FAM171A2, FAM181B, FAM219B, FAM220A, FAM234A, FAM53B, FAM53C, FAM89A, FAM89B, FANCL, FASN, FASTKD5, FAU, FAXC, FBH1, FBRS, FBRSL1, FBXL12, FBXL14, FBXL16, FBXL19, FBXL3, FBXL5, FBXL8, FBXO10, FBXO17, FBXO21, FBXO25, FBXO28, FBXO31, FBXO34, FBXO42, FBXO46, FBXO5, FBXW11, FBXW2, FCGRT, FDPS, FEM1A, FEM1B, FEN1, FHL3, FHOD1, FIZ1, FJX1, FKRP, FLAD1, FLT4, FLVCR1, FLYWCH1, FNDC10, FNTA, FNTB, FOXC1, FOXD3, FOXG1, FOXK2, FOXP4, FRAT1, FRAT2, FRMD1, FSAF1, FSD1, FTSJ3, FUBP1, FUCA1, FUCA2, FUOM, FURIN, FUZ, FXR1, FXR2, FZD7, FZD9, FZR1, G3BP1, GADD45GIP1, GALM, GALNT18, GANAB, GAPDH, GAS1, GAS6, GATAD1, GATAD2B, GATB, GBA1, GBA2, GCC1, GCDH, GCN1, GDF11, GDF15, GEMIN4, GEMIN7, GET1, GET3, GFM1, GFM2, GFOD2, GFUS, GGA2, GGPS1, GINM1, GINS3, GIPC1, GIT1, GLB1, GLCE, GLG1, GLRX2, GLT8D1, GLUL, GLYR1, GMNN, GMPPA, GMPPB, GNA11, GNA12, GNA13, GNAI3, GNAS, GNAZ, GNPTG, GOLGA5, GOLPH3L, GORASP1, GOT2, GPANK1, GPAT4, GPATCH4, GPC3, GPD1L, GPHN, GPN1, GPR27, GPRC5C, GPRIN1, GPS1, GPT2, GPX8, GRK2, GRPEL2, GRWD1, GSPT1, GSR, GSTK1, GTF2F1, GTF2H4, GTF3C1, GTPBP1, GTPBP2, GTPBP8, H1-0, H2AZ1, H2BC5, H3C10, H4C14, HAPSTR1, HASPIN, HBS1L, HCFC1, HDAC8, HDGFL3, HDHD3, HDIP1, HEATR6, HEXIM1, HEY1, HGH1, HIC2, HINFP, HIRA, HJURP, HLA-A, HLA-DQB1, HLX, HM13, HMGCR, HMGCS1, HMGN1, HMGXB3, HMOX2, HMX1, HNRNPA0, HNRNPA1, HNRNPH2, HNRNPM, HNRNPU, HNRNPUL1, HNRNPUL2, HOMEZ, HOXA11, HOXA13, HOXB13, HOXB6, HOXB7, HOXB8, HOXC13, HOXC4, HOXD10, HOXD11, HP1BP3, HPS1, HPS6, HRAS, HS3ST3A1, HS6ST1, HSP90AA1, HSP90AB1, HSP90B1, HSPA13, HSPA1B, HSPA5, HSPA8, HSPH1, HTRA2, IARS2, IBA57, ICMT, ID2, IER2, IER5, IER5L, IFRD2, IFT22, IFT52, IGF2R, IGSF8, IKBIP, ILF3, ILRUN, IMP3, IMPA2, INA, INAFM2, INHBE, INO80C, INPP1, INPP5A, INPPL1, INTS1, INTS11, INTS5, INTS7, IP6K2, IPO13, IPO9, IQGAP3, IRAK1, IRF2BP1, IRF2BP2, IRF2BPL, IRS2, IRS4, IRX5, ISG20L2, ISL2, ISOC2, IST1, ITGA5, ITGB1BP1, ITPKC, ITPRIP, ITPRIPL1, IWS1, JAGN1, JAM3, JDP2, JMJD6, JOSD1, JOSD2, JPH1, JUN, JUNB, KANSL1, KANSL2, KANSL3, KARS1, KAT5, KBTBD2, KBTBD4, KBTBD6, KCNJ4, KCTD13, KCTD15, KCTD2, KCTD3, KCTD5, KDELR1, KDM2B, KDM4A, KDM4B, KDM5C, KEAP1, KHDC4, KHK, KHNYN, KIAA0930, KIAA2013, KIF1C, KIF3B, KIF7, KLHL22, KLHL26, KLHL42, KLHL9, KMT2D, KMT5A, KNOP1, KPNA1, KPNA3, KPNB1, KRI1, KRR1, KRT18, KTI12, KXD1, KYAT3, L3MBTL2, LARP1, LARP6, LARS2, LCMT2, LDHA, LDLRAP1, LEMD3, LENG8, LENG9, LEPROTL1, LGALS3BP, LGMN, LINGO1, LIPT2, LIX1L, LMAN2L, LMBR1, LMNA, LMNB2, LMO4, LONP1, LPCAT1, LRATD2, LRFN1, LRFN4, LRP10, LRP11, LRP3, LRPPRC, LRR1, LRRC14, LRRC59, LRRC61, LRRC8A, LSG1, LSS, LUC7L3, LYN, LYPD1, LYRM2, LYSMD1, LZTS3, MACIR, MACO1, MAEA, MAF, MAF1, MAFA, MAFB, MAFG, MAGED2, MAGED4B, MAGEF1, MAGOH, MAGT1, MAML1, MAN1B1, MAN2B2, MAN2C1, MANBA, MANEAL, MANF, MAP1LC3B, MAP1S, MAP2K1, MAP2K3, MAP2K4, MAP3K10, MAP3K11, MAP3K13, MAP3K21, MAP3K3, MAP3K7, MAP6D1, MAPK12, MAPK1IP1L, MAPK8IP2, MAPKAP1, MAPKAPK3, MARCHF9, MARK4, MARS2, MARVELD1, MAST2, MAX, MBD2, MBD3, MBIP, MBTPS1, MBTPS2, MCCC2, MCFD2, MCL1, MCM3, MCM3AP, MCM7, MDK, MDN1, MECP2, MECR, MED16, MED18, MED19, MED20, MED25, MED26, MED28, MED29, MED9, MEIS3, MEPCE, MESD, METAP2, METRNL, METTL1, MEX3C, MEX3D, MFAP1, MFSD1, MGARP, MGAT1, MGAT2, MGME1, MGST1, MICALL1, MICOS10, MICU1, MIEF1, MIEF2, MIER2, MIS12, MKKS, MKRN1, MKRN2, MLLT1, MLLT6, MLST8, MLX, MLYCD, MNT, MNX1, MOB2, MOCS1, MOCS3, MOGS, MON1A, MORF4L2, MOV10, MOXD1, MPHOSPH10, MPLKIP, MPP2, MPRIP, MPZL1, MRC2, MRM2, MRPL21, MRPL28, MRPL32, MRPL34, MRPL36, MRPL37, MRPL4, MRPL42, MRPL43, MRPL45, MRPL50, MRPL55, MRPS12, MRPS16, MRPS2, MRPS21, MRPS22, MRPS34, MRPS7, MRPS9, MRTFA, MSANTD3, MSH6, MSL1, MSRB1, MSTO1, MSX1, MSX2, MT-ATP8, MT-CO3, MT-ND2, MTA2, MTARC1, MTFMT, MTFP1, MTFR1L, MTHFD1L, MTMR1, MUL1, MXD3, MXD4, MXI1, MYBBP1A, MYBL2, MYC, NAA10, NAA30, NAA40, NAA60, NAGLU, NAIF1, NALF2, NANOS1, NAP1L4, NAPA, NAT10, NAT9, NBDY, NBEAL1, NBPF1, NCAPG2, NCBP2AS2, NCK2, NCKAP1, NCKAP5L, NCKIPSD, NCLN, NCOA4, NCOA5, NCS1, NDEL1, NDOR1, NDST1, NDUFS1, NDUFV3, NECAP2, NECTIN2, NECTIN3, NEK4, NEK9, NELFA, NELFB, NELFCD, NET1, NETO2, NFATC2IP, NFE2L1, NFIL3, NFRKB, NFX1, NFYA, NGRN, NHP2, NHSL3, NIBAN2, NID1, NIFK, NIP7, NIPSNAP2, NISCH, NIT1, NKAP, NKAPD1, NKRF, NLE1, NLGN2, NME3, NME4, NMT1, NOB1, NOC2L, NOC3L, NOMO2, NOP10, NOP56, NOTCH2, NPTN, NPTX1, NPTX2, NR1D2, NR2F1, NR2F2, NR2F6, NRARP, NRBF2, NRF1, NRGN, NRM, NRN1, NSD1, NSD3, NSFL1C, NSMCE2, NSMCE3, NSUN2, NT5DC1, NTAN1, NTN1, NUB1, NUBP2, NUCB1, NUCKS1, NUDCD1, NUDCD3, NUDT11, NUDT14, NUDT18, NUDT6, NUMA1, NUMBL, NUP153, NUP205, NUP210, NUP35, NUP50, NUP62, OBI1, OCIAD1, OGDH, OGFOD1, OGFR, OGG1, OGT, OIP5, OLFM2, ORAI1, ORAI3, ORC5, ORC6, OSBP, OSBPL2, OTUD1, OVCA2, OXSM, P2RX4, P3H3, P3H4, P4HB, PABIR1, PABPC1, PACC1, PACSIN2, PAICS, PAIP1, PALD1, PALM, PANK3, PANK4, PAPOLA, PAPSS1, PAQR4, PARN, PARP1, PARS2, PATL1, PATZ1, PAXX, PCDH10, PCGF2, PCGF3, PCID2, PCIF1, PCMTD2, PCNX3, PCSK7, PCYT2, PDCD2, PDCD4, PDE7A, PDF, PDPR, PDRG1, PEDS1, PEF1, PELO, PEPD, PERP, PET117, PEX10, PEX11A, PEX13, PEX14, PEX19, PEX2, PEX6, PGAM5, PGAP4, PGAP6, PGBD5, PGP, PGRMC2, PGS1, PHAF1, PHB1, PHC2, PHETA1, PHF12, PHF13, PHF2, PHF20, PHF23, PHLDA3, PHRF1, PI4K2A, PI4KB, PICK1, PIGC, PIGL, PIGO, PIGS, PIM3, PIP4K2B, PIP4K2C, PIP5K1A, PISD, PITPNA, PITPNB, PJA1, PKN3, PLA2G15, PLAA, PLAGL1, PLAGL2, PLAT, PLD2, PLEKHA3, PLEKHB2, PLEKHF1, PLEKHM2, PLEKHO1, PLIN3, PLOD1, PLPP5, PLPP6, PLPPR2, PLXNA1, PLXNA3, PMAIP1, PML, PMPCA, PNMA1, PNMA8A, PNRC1, POC1A, PODXL2, POGK, POGLUT1, POLD1, POLD3, POLE, POLG, POLL, POLR1B, POLR1D, POLR2A, POLR2B, POLR2I, POLR2J3, POLR3A, POLR3C, POLRMT, POM121, POM121C, POMGNT2, POMT2, POR, POU4F1, PPID, PPIF, PPM1A, PPP1R12C, PPP1R15A, PPP1R15B, PPP1R18, PPP1R37, PPP1R8, PPP1R9B, PPP2R2A, PPP2R2D, PPP2R5A, PPP2R5B, PPP4R1, PPP4R3A, PPRC1, PPT2, PRAME, PRDM13, PRDM4, PRIM1, PRKAB1, PRKACA, PRKDC, PRMT2, PRMT2IP, PRMT6, PRNP, PRPF19, PRPF40A, PRPF8, PRPSAP1, PRR14, PRR7, PRRC2A, PRRC2B, PRSS23, PSEN1, PSEN2, PSKH1, PSMB10, PSMB5, PSMC1, PSMD11, PSMD4, PSMD8, PSMF1, PSPH, PTCD1, PTEN, PTGFRN, PTGR3, PTK7, PTMA, PTOV1, PTPA, PTPMT1, PTPN11, PTPN23, PTPRA, PTPRF, PTRH2, PTTG1IP, PUF60, PUM1, PUS1, PUS3, PYCR1, PYCR3, PYGB, PYGL, PYGO2, PYM1, PYURF, QARS1, QPRT, QRICH1, RAB11B, RAB1A, RAB28, RAB40B, RAB6A, RAB6B, RAB8A, RAB9A, RABEPK, RABGGTB, RABL6, RACK1, RAD23B, RAD51AP1, RAD54L, RAD9A, RADX, RAF1, RAI1, RALA, RALBP1, RALGDS, RANBP1, RANBP2, RANBP3, RANBP9, RANGRF, RAP1B, RAP2B, RAVER1, RBBP6, RBCK1, RBFOX2, RBM12, RBM14, RBM15, RBM15B, RBM18, RBM22, RBM23, RBM34, RBM38, RBM5, RCAN1, RCC1, RCC1L, RCC2, RCHY1, RELA, REPIN1, REPS1, RETREG2, RETSAT, REXO1, RFC5, RFLNB, RFT1, RFWD3, RFX5, RFXANK, RFXAP, RGMA, RGS19, RGS2, RHNO1, RHOA, RHOB, RHOU, RHOV, RIC8A, RILPL1, RIMKLA, RIN3, RING1, RMI2, RMND5B, RNASEH2C, RNF10, RNF103, RNF115, RNF121, RNF126, RNF139, RNF14, RNF146, RNF26, RNF34, RNF4, RNF40, RNPEP, RNPS1, ROMO1, RP9, RPAP1, RPL10, RPL13, RPL13A, RPL15, RPL21, RPL22, RPL23, RPL23A, RPL27, RPL27A, RPL29, RPL30, RPL36, RPL36A, RPL37A, RPL38, RPL4, RPL41, RPL7L1, RPL8, RPLP1, RPP25, RPRD1B, RPRML, RPS11, RPS19, RPS2, RPS21, RPS27, RPS27A, RPS29, RPS6, RPS6KA1, RPS6KA4, RPS8, RPSA, RPUSD1, RRAGC, RRN3, RRP1, RRP15, RRP1B, RRP36, RRP7A, RRS1, RSAD1, RTKN, RTL6, RTL8A, RTL8B, RTN2, RTN4R, RUSF1, RWDD2B, RXRB, RYBP, SAC3D1, SACK1D, SALL2, SAMD11, SAMD4B, SAPCD2, SAV1, SBF1, SCAF1, SCAMP3, SCAND1, SCAP, SCARB1, SCARB2, SCARF2, SCLY, SCO1, SCRN1, SCYL1, SDC1, SDC3, SDF2, SDHAF1, SEC16A, SEC23IP, SEC24D, SEC61A1, SEC62, SELENON, SENP2, SEPHS2, SEPTIN11, SEPTIN7, SERBP1, SERP2, SERPINB6, SERPINE2, SERPINH1, SERTAD1, SERTAD3, SESN2, SETD1A, SETD1B, SETD6, SETD7, SETDB1, SF3A3, SF3B2, SF3B3, SF3B5, SFMBT1, SFT2D3, SGPL1, SGSM2, SGSM3, SH2B1, SH3BP5L, SH3KBP1, SHARPIN, SHB, SHC1, SHKBP1, SHQ1, SIAH1, SIGMAR1, SIL1, SIN3A, SIN3B, SINHCAF, SIX1, SKI, SLC12A4, SLC16A1, SLC19A1, SLC1A4, SLC1A5, SLC20A2, SLC22A5, SLC25A13, SLC25A19, SLC25A28, SLC25A29, SLC25A38, SLC25A44, SLC25A46, SLC27A4, SLC29A3, SLC2A1, SLC2A6, SLC2A8, SLC33A1, SLC35A4, SLC35A5, SLC35C1, SLC35E1, SLC35H1, SLC37A3, SLC38A10, SLC38A12, SLC39A14, SLC39A3, SLC39A6, SLC39A9, SLC3A2, SLC4A2, SLC61A1, SLC66A1, SLC66A2, SLC71A2, SLC7A1, SLC7A3, SLC7A5, SMAP1, SMAP2, SMARCA5, SMARCC1, SMARCC2, SMARCD1, SMC1A, SMC3, SMG7, SMG8, SMIM10L1, SMIM20, SMIM3, SMIM7, SMO, SMOC1, SMPD1, SMPD4, SMUG1, SMYD2, SMYD5, SNAPIN, SNCA, SNRNP48, SNX2, SNX5, SNX6, SOCS2, SON, SORBS3, SOX12, SOX4, SP3, SPAG5, SPATA20, SPATA2L, SPEN, SPIN1, SPON1, SPOP, SPPL2B, SPRING1, SPRTN, SPSB2, SPSB4, SPTAN1, SPTLC1, SQLE, SRA1, SRC, SRCAP, SRF, SRGAP2, SRPK1, SRRD, SRRM2, SRSF5, SRSF6, SRSF8, SRXN1, SS18L2, SSBP3, SSBP4, SSR2, SSR4, STARD3, STARD3NL, STAU1, STC2, STEAP3, STIMATE, STK11, STK17A, STK25, STK35, STRIP1, STUB1, STX18, STX4, STX6, SUDS3, SUFU, SUMO2, SUPT4H1, SUPT6H, SUPT7L, SUV39H1, SYDE1, SYNCRIP, SYS1, SYVN1, SZRD1, TAB1, TACC3, TADA1, TADA2B, TAF11, TAF4, TAF5L, TAF6, TAF6L, TAF7, TAF9B, TAOK2, TARBP2, TARS2, TATDN2, TAX1BP1, TBC1D10A, TBC1D10B, TBC1D13, TBC1D14, TBC1D25, TBC1D9B, TBCC, TBX2, TBX3, TCAF1, TCAIM, TCEA1, TCEA2, TCEAL4, TCF19, TCOF1, TCTN1, TCTN3, TDP2, TEDC2, TELO2, TENT4A, TEPSIN, TESK1, TESK2, TEX10, TEX19, TFAP2A, TFE3, TFRC, TGFB1, TGIF2, THAP11, THAP12, THAP3, THAP4, THAP7, THEM6, THG1L, TIAL1, TICRR, TIFA, TIGD5, TIMCC, TIMM10B, TIMM29, TIMM50, TINF2, TJAP1, TLCD3A, TLCD5, TLE1, TLE3, TLE5, TLN1, TLNRD1, TM2D2, TM9SF2, TM9SF3, TM9SF4, TMA16, TMA7, TMCO4, TMEM11, TMEM115, TMEM121, TMEM129, TMEM132A, TMEM158, TMEM167A, TMEM175, TMEM177, TMEM183A, TMEM184B, TMEM184C, TMEM185A, TMEM185B, TMEM186, TMEM187, TMEM201, TMEM203, TMEM222, TMEM223, TMEM234, TMEM248, TMEM250, TMEM263, TMEM38B, TMEM39A, TMEM39B, TMEM41A, TMEM42, TMEM43, TMEM60, TMEM62, TMEM63B, TMEM80, TMPO, TMSB10, TMUB1, TMUB2, TMX4, TNFAIP1, TNFRSF10B, TNFRSF1A, TNIP1, TNPO2, TNRC18, TOB1, TOB2, TOLLIP, TONSL, TOR1A, TOR1B, TOR3A, TP53BP2, TP53RK, TPD52L2, TPM4, TPP1, TPRG1L, TPRN, TPX2, TRA2B, TRADD, TRAF2, TRAF3, TRAF4, TRAIP, TRAPPC10, TRAPPC12, TRAPPC4, TRIB1, TRIM11, TRIM21, TRIM25, TRIM26, TRIM27, TRIM4, TRIM44, TRIM8, TRIP10, TRMO, TRMT5, TRMT61B, TROAP, TSC2, TSC22D4, TSKU, TSNAX, TSPAN13, TSPAN17, TSPAN31, TSPAN5, TSPAN7, TSPYL1, TSSC4, TTC17, TTC19, TTC31, TTC4, TTC5, TTI1, TTL, TTLL4, TTYH3, TUBA1A, TUBB, TUBB6, TUG1, TULP3, TUSC1, TVP23C-CDRT4, TWIST1, TWNK, TXNDC15, TXNDC5, TYK2, TYSND1, TYW2, TYW3, U2AF2, UAP1, UBA1, UBALD1, UBE2A, UBE2D2, UBE2D4, UBE2G2, UBE2J2, UBE2K, UBE2L3, UBE2Q1, UBE2R2, UBE2V1, UBE2V2, UBE2Z, UBE3C, UBFD1, UBIAD1, UBL3, UBL4A, UBL7, UBN1, UBP1, UBQLN2, UBR4, UBR7, UBTD2, UBXN6, UCP2, UFSP1, UHRF1, ULK3, UNC13B, UNC50, UNCX, UNK, UPF1, UPK3BL1, UQCC2, UQCC4, UQCR11, UQCRB, URB1, URB2, USB1, USF1, USP1, USP10, USP11, USP36, USP42, USP7, USP9X, UST, UTP11, UTP25, UTP3, VAMP7, VASP, VCF1, VCP, VIPAS39, VIRMA, VPS18, VPS26B, VPS26C, VPS29, VPS37B, VPS37C, VPS39, VPS51, VSTM2L, WARS2, WASF1, WBP1L, WBP2, WDR24, WDR3, WDR33, WDR45, WDR45B, WDR48, WDR5, WDR59, WDR6, WDR73, WDR82, WDTC1, WFS1, WHR1, WIPI2, WIZ, WRAP53, WTAP, XPNPEP1, XPO6, XRCC1, XRCC5, XXYLT1, YARS1, YIF1B, YTHDF1, YTHDF2, YWHAG, YWHAH, YY1, YY1AP1, ZBED4, ZBED5, ZBTB12, ZBTB2, ZBTB22, ZBTB48, ZBTB5, ZBTB9, ZC3H18, ZC3H3, ZC3HC1, ZCCHC14, ZCCHC17, ZCCHC3, ZCCHC8, ZCCHC9, ZDHHC13, ZDHHC16, ZDHHC18, ZDHHC3, ZDHHC5, ZDHHC6, ZDHHC7, ZDHHC9, ZFP36L2, ZFP91, ZFTA, ZFTRAF1, ZFYVE1, ZFYVE21, ZGPAT, ZIC2, ZKSCAN4, ZNF146, ZNF16, ZNF174, ZNF205, ZNF207, ZNF212, ZNF213, ZNF22, ZNF24, ZNF263, ZNF274, ZNF275, ZNF3, ZNF316, ZNF317, ZNF322, ZNF324, ZNF362, ZNF395, ZNF398, ZNF444, ZNF467, ZNF48, ZNF496, ZNF503, ZNF513, ZNF524, ZNF574, ZNF579, ZNF598, ZNF629, ZNF664, ZNF672, ZNF687, ZNF688, ZNF689, ZNF691, ZNF703, ZNF71, ZNF74, ZNF740, ZNF746, ZNF76, ZNF775, ZNF777, ZNF784, ZNF830, ZNF839, ZNF853, ZNF865, ZNHIT1, ZNRD2, ZNRF1, ZPR1, ZRANB1, ZRANB2, ZSCAN21, ZSWIM1, ZXDC, ZYX, ZZEF1, ZZZ3

Column: 41467_2024_47953_MOESM10_ESM.xlsx-Supp_Data_S7-Unnamed_12
Genes (948): AAAS, AASDHPPT, ABCD1, ABCF1, ABCF2, ABHD14B, ABRACL, ABT1, ACADVL, ACTB, ACTN1, ACTR1A, ACTR2, ADAM15, ADSS2, AGO2, AGPAT1, AHCY, AHCYL1, AK2, AKIRIN2, AKR1C3, AKT1, AKT1S1, ALDH18A1, ALDH3B1, ALDOA, AMOTL2, ANAPC5, ANKRD39, ANP32B, AP2A1, AP2S1, APEX1, APEX2, APOO, ARAF, ARF3, ARFGAP1, ARFIP2, ARHGDIA, ARID4B, ARL2, ARL2BP, ARL6IP5, ARPC5L, ASF1A, ASF1B, ASNSD1, ASPH, ATAD3A, ATAD3B, ATG101, ATIC, ATOX1, ATP5F1D, ATXN2L, ATXN7L3B, AURKAIP1, AURKB, AVPI1, B3GAT3, B4GAT1, BABAM1, BAG6, BAIAP2, BANF1, BAX, BAZ1B, BCCIP, BCL7B, BCL9L, BCR, BHLHE40, BLOC1S1, BLTP2, BRAT1, BRIX1, BTBD2, BZW2, C19orf33, C1orf216, C6orf62, C8orf33, CAB39, CALCOCO2, CALR, CAND1, CANT1, CAPG, CAPRIN1, CBX2, CBX4, CBX8, CCDC22, CCDC47, CCDC50, CCDC6, CCDC85B, CCDC86, CCNK, CCT4, CCT7, CD24, CD276, CD44, CDA, CDC25B, CDC37, CDC42BPB, CDC42EP1, CDC42EP4, CDC5L, CDC6, CDCA5, CDCA8, CDIPT, CDK16, CDK2, CDKN1C, CEBPB, CENPH, CENPX, CERS2, CFL1, CGA, CHKA, CHP1, CHPT1, CHRAC1, CHST14, CHST3, CHSY1, CIAO1, CITED4, CIZ1, CKAP4, CLN6, CLPTM1, CLSPN, CMAS, CMC2, CNN2, CNP, COA4, COASY, COIL, COL5A1, COMMD1, COMMD4, COMMD6, COPRS, COQ5, CORO1B, COTL1, COX6C, COX7C, CPNE3, CPS1, CPSF1, CPSF7, CREB3, CREM, CRIP1, CRTC3, CS, CSKMT, CSNK1E, CSNK1G2, CSRP1, CTBP1, CTDNEP1, CTDSP1, CTSC, CXCR4, CYB5B, CYB5R3, CYP2S1, CYSTM1, DAZAP2, DCTN1, DCTN2, DCXR, DDA1, DDB2, DDIT4, DDX47, DDX54, DDX6, DEGS1, DERL2, DESI1, DESI2, DGCR6L, DGUOK, DHCR24, DHCR7, DHFR, DKC1, DNAAF5, DNAJB1, DNM2, DNTTIP2, DPH2, DPH3, DPH5, DPM2, DPYD, DR1, DRAP1, DTYMK, DUSP12, DUSP23, DUSP3, DVL1, DVL3, DYNLL1, E2F4, ECHS1, ECSIT, EDF1, EEF1A1, EEF1A2, EEF1D, EFHD2, EHD2, EID1, EIF1, EIF1B, EIF2AK1, EIF2B2, EIF3A, EIF3B, EIF3D, EIF3G, EIF3L, EIF3M, EIF4B, EIF4E, EIF4EBP1, EIF4G2, EIF5A, EIF5B, ELL2, ELOA, ELOF1, EMC3, EMC8, EPAS1, EPHA2, ERAL1, ERGIC1, ERP44, ERVK3-1, ESRRA, ETF1, EXT1, EZR, F8A1, FAAP20, FADD, FADS3, FAF2, FAHD1, FAM20B, FAM20C, FAM89B, FASN, FASTKD4, FAT1, FBXO22, FBXW5, FDPS, FDX2, FH, FKBP10, FLII, FLNA, FLOT2, FLYWCH2, FNDC10, FOXD1, FOXF1, FOXK2, FOXM1, FOXP4, FOXQ1, FRAT2, FSTL4, FTH1, FTL, FUCA2, FXR2, FZD8, GALK1, GALNT2, GAPDH, GATA2, GCAT, GCN1, GDE1, GDF15, GEMIN4, GEMIN5, GFUS, GIPC1, GLG1, GLRX5, GLUL, GNA11, GNAI2, GNB2, GNL2, GORASP2, GOT1, GOT2, GPI, GPRC5A, GPS1, GPS2, GRAMD1B, GRK2, GRSF1, GSS, GTF3C4, GYG1, H1-10, H2AX, H2AZ2, HACL2, HARS1, HCFC1, HDAC2, HEATR1, HEXIM1, HGH1, HIGD2A, HIKESHI, HINT2, HLA-A, HMG20B, HMGA1, HMGN4, HNRNPA0, HNRNPA1, HNRNPAB, HNRNPC, HNRNPM, HNRNPR, HNRNPUL1, HPDL, HPS6, HRAS, HSBP1L1, HSD17B11, HSF1, HSP90B1, HSPA1A, HSPA1B, HSPA5, HSPA8, HSPA9, IARS2, ICMT, IDH3A, IDH3G, IDI1, IER2, IER3, IER5L, IFI35, IFITM1, IFITM2, IFRD2, IGF1R, IKBIP, ILK, IMPDH2, INF2, INO80B, INPPL1, INTS1, IRAK1, IRF2BPL, ITGA3, ITGA5, ITGB5, JADE2, JOSD1, JTB, JUNB, JUND, JUP, KAT2A, KCTD3, KDELR1, KDM5C, KIAA2013, KIF3B, KLHDC3, KPNA2, KPNA6, KRT7, KRT81, L1CAM, LAMTOR5, LARP1, LASP1, LGALS1, LGALS3, LGALS3BP, LIMA1, LITAF, LMF2, LMNB2, LONP1, LPCAT1, LRP10, LRRC8A, LSM2, LTAP1, LTBR, LY6E, M6PR, MAFK, MAGEA6, MAIP1, MAP7D1, MAPK1IP1L, MAPRE1, MARVELD1, MAT2A, MBD2, MBD6, MCAM, MED27, MEPCE, METRNL, METTL23, MFSD12, MGST3, MICOS13, MISP, MKI67, MLKL, MLLT1, MLST8, MLX, MOGS, MORF4L2, MRM3, MRPL10, MRPL16, MRPL36, MRPL43, MRPL50, MRPL57, MRPS25, MRPS26, MRPS35, MRPS5, MRPS6, MRTO4, MSMO1, MT-CO1, MT-CO2, MT-CO3, MT-ND1, MT-ND2, MT-ND4, MTA1, MTARC1, MTCH1, MTHFD1L, MTHFS, MTX1, MUL1, MXRA7, MYBL2, MYC, MYH9, MYL12A, MYO10, MYO19, MYO1C, MYO1E, MZT2B, NAA11, NABP2, NAP1L4, NAPA, NBDY, NCAPH2, NCKAP5L, NDUFA3, NDUFA6, NDUFA9, NDUFAF4, NDUFAF8, NDUFS4, NDUFS5, NECTIN2, NEK2, NELFE, NENF, NEU1, NFKBIA, NIBAN2, NOC4L, NOLC1, NONO, NOP16, NOP56, NPDC1, NR2F6, NSDHL, NT5C, NT5C3A, NTMT1, NUBP1, NUDT22, NUFIP2, OAZ1, OGFR, OLFM1, OPTN, OTUB1, OTULINL, P3H2, P4HB, PACS1, PAGR1, PARP1, PARP4, PCDH7, PCMT1, PCNP, PDCD11, PDCD6IP, PDE10A, PDHB, PDIA3, PDLIM1, PDLIM7, PDXP, PELO, PERP, PET100, PFAS, PFDN1, PGAM5, PGAP6, PGLS, PHB1, PHF19, PHIP, PHLDA2, PHLDA3, PI4K2A, PIGY, PIM3, PITPNB, PITPNC1, PITPNM1, PITX1, PKM, PKP3, PLAAT3, PLAUR, PLEC, PLEKHA2, PLIN3, PLK1, PLK2, PNPLA2, PODXL2, POLDIP2, POLR1D, POLR2A, POLR2E, POLR2F, POLRMT, POM121C, POMGNT1, PPIA, PPIB, PPM1G, PPP1CA, PPP1R10, PPP1R11, PPP1R14B, PPP6R1, PPRC1, PPT1, PQBP1, PRAF2, PRELID1, PRKCSH, PRMT6, PRPF19, PRPF31, PRPF6, PRPF8, PRPS2, PRR13, PRRC1, PRRC2A, PRSS21, PSAT1, PSMA7, PSMB2, PSMB4, PSMC6, PSMD11, PSMD2, PSMD3, PSME3, PSMG1, PTBP1, PTGES, PTOV1, PTPA, PTPMT1, PTRH2, PTTG1IP, PUF60, PYCR1, PYGB, PYURF, QARS1, RAB31, RAB35, RAB5IF, RAB9A, RABL6, RALY, RANBP1, RANBP2, RAP1B, RBBP7, RBM42, RBM8A, RBPMS, RCC1L, RCN1, REEP4, RELA, RETREG3, REX1BD, RFWD3, RHBDD2, RHNO1, RHOA, RHOB, RHOC, RHOD, RHOF, RHOG, RMDN1, RNASEK, RNF10, RNF126, RNF139, RNF187, RNF26, RNF4, RNPS1, ROMO1, RPA1, RPL10, RPL13A, RPL17-C18orf32, RPL18, RPL18A, RPL19, RPL22, RPL23, RPL27A, RPL30, RPL37A, RPL39, RPL41, RPL7, RPL8, RPLP1, RPLP2, RPP25, RPS10, RPS16, RPS19, RPS2, RPS25, RPS26, RPS27, RPS28, RPS3, RPS5, RPS6KA4, RPS6KB2, RPS8, RPTOR, RRAGA, RRP36, RRP9, RRS1, RSL1D1, RTL8C, RTN3, RTN4, S100A13, S100A2, S100A6, SAC3D1, SACK1H, SAMD1, SAMD4B, SBNO2, SCAF1, SCAND1, SCAP, SCARA3, SCARB1, SCNM1, SCP2, SDF2, SEC61A1, SEC62, SENP2, SENP3, SEPTIN9, SERBP1, SERPINB1, SERPINB5, SERPINH1, SETD3, SF3B3, SF3B4, SFPQ, SFT2D2, SFXN1, SGO2, SH3RF3, SHKBP1, SIK2, SIPA1, SIX2, SKI, SLC16A1, SLC16A3, SLC1A5, SLC25A1, SLC25A3, SLC25A46, SLC27A4, SLC2A1, SLC30A1, SLC35A4, SLC35B1, SLC35B2, SLC35C1, SLC38A2, SLC38A5, SLC39A1, SLC39A3, SLC3A2, SLC44A1, SLC52A2, SLC7A5, SLX1B, SMARCB1, SMIM10L1, SNAPIN, SNRNP25, SNRNP70, SNRPB2, SNRPC, SNX17, SOX12, SOX4, SPDL1, SPG21, SPR, SPRYD3, SQLE, SRCAP, SREBF2, SRF, SRI, SRP19, SRP68, SRP72, SRSF4, SRSF8, SSBP4, SSH2, SSR1, SSR3, SSRP1, SSU72, STARD4, STARD7, STAT5B, STK24, STMN1, STOM, STRADB, STRN4, STT3B, SUPT4H1, SUPT6H, SUPV3L1, SURF4, SYNGR2, SZRD1, TACC3, TAF4, TARDBP, TARS1, TCEA1, TCEAL8, TEX261, TFRC, TGFB1, TGFBI, THAP4, THEM6, THOC5, THRA, TIGD5, TIMM22, TIMM44, TIMM50, TIMM9, TIMP1, TKT, TLCD1, TLE5, TLN1, TMED10, TMED2, TMEM109, TMEM115, TMEM138, TMEM160, TMEM184B, TMEM203, TMEM219, TMEM223, TMEM248, TMEM43, TMEM97, TMSB10, TMX1, TMX2, TMX4, TNFAIP1, TNFRSF1A, TNRC18, TOB1, TOMM40, TOMM70, TOR3A, TPM3, TPRN, TPX2, TRAP1, TRAPPC5, TRIAP1, TRIM25, TRIM47, TRIOBP, TRIP12, TRIP13, TRMT10C, TSC22D1, TSG101, TSKU, TSR1, TUBA1A, TUBA4A, TUBB6, TUBG1, TXNDC5, TXNIP, U2AF2, UBA1, UBA2, UBALD2, UBAP2L, UBC, UBE2L3, UBIAD1, UBL4A, UBL5, UBQLN2, UBQLN4, UBR4, UBXN1, UCP2, UFD1, ULK1, UNC13D, UQCC3, USP1, USP10, USP9X, UTP14A, UTP6, VAMP3, VASN, VAT1, VCL, VCP, VEGFB, VIM, VMA21, VOPP1, VPS37B, VPS51, WDR18, WDR3, WDR45B, WDR46, WDR77, WLS, WWC1, XPO6, XRCC6, YARS1, YARS2, YIPF3, YJU2, YTHDF2, YWHAH, YY1, ZC3H15, ZDHHC12, ZFP36L1, ZFP91, ZFPM1, ZMYND19, ZNF358, ZNF503, ZNF581, ZNF622, ZNF672, ZNHIT1, ZP3
